Gene lists read by software from the paper's tables and supplementary files (Rummagene). Names were converted to human gene symbols, whatever the organism studied; row order is not kept.

Genes (778): ZNF451, TMEM26, CXCL3, LAPTM4B, BIRC3, STARD3NL, CCDC146, DAB2, SEMA5A, ALOX5AP, XPO5, TLN1, ITGB3, MBP, GALNT15, GLIS3, CREB3, GNG12, DHRS3, CAPN2, HEG1, PIEZO2, ANPEP, TGFBR3, TBX2, CXCL6, ZNF32, HOXB5, CRIM1, ARSG, SYNJ2, MYO9B, SNAP25, BDKRB1, ZBTB38, TNFRSF19, TMCO4, LXN, AGA, SIRPA, GBP3, RND3, DKK3, FOXD1, KISS1, RIN3, IAH1, CXCL2, ARHGEF17, IFT81, PNN, PSMB9, TAGLN, SPATS2L, UBE2Z, CREB3L1, TNC, CAT, CCL2, CAPZB, NAB2, CCNL1, P4HA2, NRP1, FOXF2, CNBD2, SEMA3C, VSTM4, WNT5A, SLC30A7, MLN, TRMT11, CPEB1, TYW1, ADAMTS2, ERGIC1, SOCS3, RBM4B, POLR1D, ATP6V0E1, PLEKHO1, SIX1, SPP1, COL6A3, SNX18, VCAM1, MDH2, RPL36A, ELL2, NDUFAF7, GALNT2, YJU2B, TBC1D19, GARIN4, ABCA8, VAPA, RARS2, PHB1, GPR155, TCEAL7, PODN, CALD1, RFXANK, SLX9, GPR161, EIF2AK2, IFITM2, ACTA2, AGPAT3, NOP58, FGF5, SLC25A17, CEBPZ, MORN2, DPF3, ANXA11, NDUFA11, KLHL5, DHX33, PODNL1, CIB1, DNALI1, PELO, MAP3K20, BMP2, SERF2, PTX3, IGDCC4, ITGA2, BPGM, PARP12, ADAMTS1, SERINC2, PRKAR1A, RGMB, TCP11L2, CD59, SMURF2, CYP26B1, SDC4, RFTN1, STAU1, SYS1, MLPH, NR3C1, TRPA1, GABRB1, TTC28, RPS28, MMP7, HSD17B12, BAALC, HINT3, DTX3L, CPQ, ANKRD28, RIC8A, ARL17B, EFEMP1, ATOH8, ACAA2, SRPX2, FAM162A, LRRC17, TIMP1, TTC3, PRSS12, FGF7, ECHDC2, PLPP5, GK, TES, TP53I11, ARNT2, MT3, PARVA, RAB8B, BMAL1, RTN4, TRAP1, SDC2, SNU13, RNFT1, ZEB1, CHRM2, PKP1, CH25H, SYDE1, RTL8C, CIRSR, EEA1, TCEAL3, FAP, ATG101, DAP, WIPF1, MRTFA, MPV17L2, URB1, ARHGAP20, FGF1, LAYN, PLAC9, CDCP1, FYN, WFS1, CRYAB, MYLK, ATP5F1B, CCT8, LPP, GART, MME, HNMT, SLC9B2, NABP1, RASGRP3, YIPF5, TACC1, SNX29, RGL1, TPM1, PTGR1, PLPP3, GNG2, SMAD3, ESF1, RRP1B, PHF11, LGALS3, CAV2, SGIP1, FNDC3B, SIGLEC15, LONP2, CD47, GNL3, BICC1, TNFAIP2, SLC25A46, WASHC2C, RASL12, RPL34, CDKN2B, TMEM126A, TMEM217, SPOCD1, TULP4, CCBE1, TMEM176B, NLRP1, APH1B, SNAI2, DUSP1, AMFR, CASP4, IGF1, MSRA, ADAMTS12, DENND2B, CLEC2B, SHC4, HACL2, GTF3C2, SLC16A6, RAB11A, CDK17, NHEJ1, SFRP1, COLEC10, ERRFI1, NBL1, PAQR8, COL4A5, PHLDA1, DNAH5, FAM229B, AK5, CPED1, PAPPA, ZNF521, TM2D2, PIGK, MICAL2, PLAU, TEAD1, TRAM2, MFSD6, EID1, LIF, ODF2L, JDP2, LTBP1, TTC29, PXDC1, PRKCA, PRDM8, CLN5, PTGER2, LOXL2, CARD16, CDH13, THSD4, CNP, TICAM2, FBXL8, KRTAP2-3, NOPCHAP1, RTL8B, COL16A1, JUND, ABI3BP, CASP1, TMEM59, MIPEP, SLC41A2, IKBKE, CAVIN1, PALLD, FZD6, VGLL3, ABCA6, ARL3, ESD, PDGFRL, BLVRA, CRTC3, ITFG1, ADAM9, NDC1, NPHP3, PDZD11, RHOBTB1, REXO2, LARP6, TNFSF15, EREG, WNT5B, IFIT2, EXTL2, STXBP5, SNX17, SH3KBP1, FLI1, WASHC2A, OPN3, IL24, TENM4, NR4A1, ANKRD13A, IL17RC, NUDT7, PARP14, SORCS2, UROS, ADM, TMSB4X, MEGF9, REP15, RBMS2, TSR1, HOXB6, NTF3, RPS12, SMIM10, SNCAIP, TMEM44, LACTB, POSTN, KLHDC2, ATG7, TSPAN10, COL12A1, DCBLD2, MPP4, SPTBN1, MGMT, SRR, ARL2BP, STAR, CYRIB, ANGPTL2, TPST1, DCUN1D5, FRMD6, FBN1, PRMT2IP, GTF2IRD2, TIMM8B, YIPF3, TMEM119, SLC7A14, PMEPA1, ITGA1, IFT52, ARHGEF28, C12orf75, ECE1, BCAP29, CALM2, SRPX, EVA1A, FBLN1, C1QBP, NSMAF, CEMIP, CLDN11, PUS7, SNTB2, CSDC2, SEC14L2, AP2M1, DOK5, TMEM214, PIK3CA, MED31, TANC2, STX8, RCAN1, TWSG1, ITGB1, PKIG, HMSD, CPE, TMEM273, TMEM98, RNF8, ERAP2, BDKRB2, ASPH, ATIC, MCFD2, ABLIM3, GNS, ABCC4, SPATA13, LURAP1L, TTLL7, LNPK, IL7R, ATP6V0D1, B3GNT9, FOXF1, GBP1, SMAD6, MITF, TCEAL1, QSOX1, SERPINB2, PRR16, ZNF469, SH3RF3, AP2S1, IL12A, KRAS, HHIP, EHD2, WLS, CYP20A1, PAMR1, TP53I13, MAN1A1, NTNG1, ANO1, GSDME, UBE3C, PDGFRA, MMP12, CTSB, CASP7, NIPAL2, MMP1, STX12, TNFRSF11B, APCDD1L, GREM2, DDR2, SLC14A1, THBS1, ARL4C, PHTF1, ASIC1, CLDN23, INPP1, BABAM2, NFIL3, SEC22B, FAM20C, IL1R1, ARHGAP22, TSLP, FRZB, SPACA9, CABLES1, TBX3, COG6, CALU, SNX9, PPM1G, RECK, CABCOCO1, HRH1, ZDHHC6, ARRDC3, APPL2, TCAF1, C18orf32, RNF152, PRRX1, ARHGAP28, TMEM158, GEM, PARP9, TRIM16, ABTB3, ENSA, RGN, HSPA12A, PRDM6, FOS, EPS8, EIF5A2, GLIPR1, FYCO1, GAS6, MTNAP1, HS1BP3, IPO5, RPS24, STARD13, ELK3, GNL1, TGFBI, SRP14, HIPK2, SLC4A7, INTS2, MAML2, ZFAND3, SLC8A1, PALM2AKAP2, GLT8D2, ABHD5, MPLKIP, COPRS, SMARCAL1, MIX23, TPM2, TWF1, ARHGEF12, ME1, SOD2, LUM, OLFML2A, KCTD18, KIAA1614, GLRX, PTGS2, NCKAP5, FAH, TP53I3, CNTN3, CREB3L2, EGFR, IRS1, TCF21, PTAR1, YIPF1, DCN, TENT5C, HIC1, CSE1L, TPM4, BDNF, TPMT, NUMA1, SNX6, SLC6A15, KLF2, SIRT3, SPPL2A, RNF150, SLC2A10, PCDH18, BIRC2, MMP24OS, MYL12A, LTBP2, SOCS5, FCRLB, HLX, ARHGAP21, BEST1, ZDHHC2, FOSL2, IL15RA, MDFIC, JAG1, COL3A1, BEND6, GNG10, JAK1, SLC1A4, FCMR, ADGRL4, NIFK, CXCL8, POFUT2, DLC1, RPL30, AKR1B1, VEGFC, OLR1, FTH1, FBXO32, NAV1, DLAT, IFIT3, CNN3, C1QTNF1, CSRNP1, LIMK1, EPAS1, PAG1, EHBP1, FAM228B, VAT1L, TMEM35A, ALDH1L2, RPAIN, SYTL2, RPL4, REEP3, TCEAL9, MATN2, GALNT5, LRP1, IFIT1, SERPINE2, DYRK3, TRANK1, NUP50, PDCD1LG2, IL6ST, TMEM263, PTN, ACTB, PYGO1, COLEC12, ST6GALNAC3, PDLIM4, RGS10, RHOB, USP40, CLIP4, CCDC92, SOX5, SLC4A4, IFIT5, NQO1, TMEM176A, PSG5, RCC2, ARID5B, FN1, WNT2, PRICKLE2, CHST14, CADM1, CTIF, PMM1, MAFF, ISYNA1, KYNU, KCNMA1, RGS3, SPRED1, STC2, EYA4, DUSP10, CXCL1, F2RL2, DDX21, PTGES3, TBXAS1, KCNE4, TGFBR2, ANTXR2, PDP1, FAM114A1, UPF1, THAP10, AKAP11, FBXL3, RPL37A, MSN, ADAMTS14, IFT25, ADAM12, LRRC49, F2R, MPP1, SEC24D, SLC9A9, TMF1, NR2F1, ATP5IF1, ITGA8, VMP1, ITGA11, KDELR3, MARCKS, EXT1, VEPH1, GREM1, GCHFR, RBMS3, ZNF618, PKDCC, MYO1B, MPHOSPH9, IL1R2, SLC39A13, TMEM186, DEGS1, FOXL1, MSC, HK2, GALK2, TRIO, WIPI1, ZFP36L1, FARP1, TANK, RIN2, ANTXR1, MMP10, GDNF, RIPOR3, IFI44, ERAP1, SLC38A6, HMOX1, COL13A1, BASP1, SUSD6, CDC42EP3, CCDC71L, AQP11, GTF2H5, CAV1, JCAD, SPATA20, PSG4, SLC25A28, HTRA1, KCTD21, NUP205, S1PR1, CIBAR1, RHOBTB3, PLK2, DEPP1, LYPLAL1, TIMP3, SCP2, FMN2, NUAK2, INHBA, IRAG1, CUTC, TUBA1A, RBM43, TSHZ3, SHC3, REV3L, EXOSC7, RXRA
Column: media-4.xlsx-OC2_genes-gene

Genes (400): IRF1, CTHRC1, FAP, PDE2A, GUCY1A2, PDK2, C1QTNF7, IFIH1, EGR3, NGF, SUCNR1, HOXB5, TNFSF10, ADRA1D, ITGA2, LY6D, FOXL1, PTGS2, LRP1, MALT1, SNAP25, PTGFR, ARSI, TMEM51, EFNB1, PARVA, IL6, ENTPD1, TRIL, COL6A1, SKIC3, COL8A1, MINDY4, MMD, PTEN, BPGM, SGIP1, IL31RA, IGFBP7, DDR2, NFKBIA, PPP1R9B, AKAP11, WNT5A, IL24, NOX4, GLRX, GREM1, KCNE4, CD9, OTULINL, IL1R1, TMED10, LYPD2, EVA1A, BTG1, FAM229A, CDKN2B, SGCA, IFT20, PSMD2, DYRK2, CYTH3, KLHL5, LMCD1, ETS1, BAALC, IFI44L, LIMS1, ANKH, E2F7, TRIO, RAB8B, ARHGAP24, ANO1, BHLHE40, CXXC5, COL18A1, SLC9A9, COLEC10, MAP4K5, RGS4, LBH, SWSAP1, FKBP9, TNFAIP3, HOPX, BATF3, JAK2, CCR1, SEMA7A, CXCL1, MMP13, IGFBP3, KIF26B, SH2B3, STC1, ITGA1, ANTXR2, TWIST1, EGFR, CCL7, PDLIM4, ALOX5AP, TMEM150A, COL5A3, IGFBP4, FMNL3, KLF2, ABLIM3, TRNP1, IL15RA, BMP8B, ADAMTS14, LRMDA, C11orf96, COL5A2, ECSCR, IL18R1, P4HA3, NAB2, TMSB10, TNFSF4, CCL2, COTL1, CLIP2, PAMR1, MMP10, LEF1, TNFAIP1, IFIT5, LYNX1, INMT, SLC27A1, INSC, PDGFRB, SIK2, SPATA13, ATXN1, ZCCHC24, ST6GALNAC3, PPFIBP1, DDX60, CLIC1, PAG1, ZMIZ1, ENC1, HOXB2, CPE, SERPINE2, COL5A1, CXCL8, PDCD1LG2, TYRP1, FBXO15, IL1B, SYT7, RUNX1, RGS2, SMOX, PAPPA, ERRFI1, SEC22B, RAI14, BDKRB1, CXCL2, EREG, GNL1, PECAM1, SLC6A15, WIPF1, SAMD14, THEM6, HVCN1, DUSP6, CACNA1C, IGFBP5, TNFRSF11B, EGR2, COL3A1, FCMR, COL4A1, PABPC1, TNFSF18, BDKRB2, ZEB1, CHRNA1, MSRB3, GJD3, RHOBTB3, SMURF2, SOCS5, ARRDC3, PRR5L, SRGAP2B, JCAD, OLFM2, ITGA3, MAB21L4, MMP3, ADAMTS12, RGS3, COL27A1, ACAP2, SARAF, FOSL2, ANGPT2, PMEPA1, KRT3, FOXF1, HPCAL1, COL1A2, MSX2, HECA, SLC46A3, NKX3-2, IFI27, MEOX1, NANOS3, PRICKLE2, SMIM20, SPG21, RNF149, IL16, ZFP36L1, EXT1, TMEM100, SEC14L2, POFUT2, PKIG, IER3, SELENOM, GLIS3, BHLHE41, EXOG, STK17B, MXRA5, LGALS3BP, TBX2, P4HA2, F2R, IER5L, RFX8, ZNF326, NEDD9, CNIH3, TSPAN2, FBXO32, DKK3, CSF2, RGS16, CCDC9B, CRIM1, NR1D2, LDLRAD4, CXCL3, MICAL2, FNDC3B, VPS13C, AP2M1, ZNF618, EPG5, PML, MMP1, ATAT1, BMP8A, GOLM2, C3orf80, FZD1, SORCS2, MRC2, MEAK7, RARA, GPR68, OSTC, MLPH, AP3B1, MAFB, MME, HOXB4, INHBA, IFIT3, CH25H, NBPF14, SYNJ2, HTRA3, MMP12, BACH2, PLPPR2, CALD1, VMP1, EMP1, LSM3, ZBTB39, NBL1, SP6, PHC2, POU2AF2, TGFBI, FIBCD1, AREG, SLAMF8, USP47, CRIPT, NAV1, AHR, IFIT1, EPSTI1, CLDN14, SMTN, RASA3, ELN, HOXB3, CXCL6, ZNF521, KRT81, LPCAT2, TIMP3, MMP7, NKD2, SOD3, TSKU, SMAD3, TTC8, COL1A1, PLN, DENND2B, MYH9, FAM107B, AKR1B1, RGS5, LRRC32, CILP, COL6A3, PTK7, CBLB, IFIT2, ABCA8, EFHD2, BIRC2, APH1B, FN1, PITX1, TPM4, XYLT2, CAPZB, AFAP1L2, PKP1, PICALM, FRMD6, ITGA11, H6PD, SHISAL1, SLC22A4, HOXB6, TIMP2, COL4A2, CD69, SLURP1, NR3C1, HMGXB3, SEC61B, KDELR2, S1PR3, TNFRSF4, TNFSF15, KIAA1549L, TMEM26, CAMK4, TMEM273, RIN2, TEAD3, CHN1, LOXL1, PLPPR4, COL15A1, CXCL5, HS3ST3A1, STAT6, HAS2, ETV6, SVIL, PELO, CCDC71L, INPP5J, NFIL3, EDNRA, TBX3, FAM229B, TPM1, EFHC1, COL6A2, ZBTB38, SPSB1, VSTM4, SMG6, IFI44, ELMO2, IL1R2, MAP3K2
Column: media-4.xlsx-OC4_genes-gene

Genes (376): FOXO6, LRRFIP1, SPRYD3, HBA1, SBF1, FBXO27, ADAM15, GFUS, MSRB1, SLC8B1, FBRSL1, THEM6, SLC4A2, SCGB3A1, ADGRG1, LY6G6C, PSCA, ATP5F1D, PHGR1, LIME1, OTOF, POLR1C, MAPK8IP2, SLC38A8, INPP5A, ENTPD8, TNNT1, MYO7B, H2AC25, B4GALT5, ZDHHC24, ATG16L1, SPNS1, SIRT6, MKNK2, PLD4, VSIG2, RAMP3, EMC6, KLK12, POU2F3, KLK13, FGR, ANO9, TMEM120B, CD79A, NADSYN1, MROH6, BAIAP2, GOSR2, TPPP3, TH, GRHL3, UNC5CL, STAP2, SMIM24, LIMS2, PSORS1C2, EXOSC4, NOS3, TOP1MT, CEP170B, FIBCD1, FGFRL1, SLC4A11, PDE2A, CKM, ESYT2, FBXL6, BEST2, TM4SF19, ATAD3C, ATP8B2, SLC39A4, FKBP2, NDUFS7, NFATC2, SLC26A6, KIFC2, TBC1D24, SNAPC4, NPPA, SLURP1, EIF5AL1, PPP1R13B, P2RY2, SIRT7, CATSPER1, BTG2, LTK, ZFYVE28, WFDC1, GPC1, ATP2C2, ATP6V0B, CAMK2B, ATAD3B, MAD1L1, BSG, KLHL26, LMTK3, ATP8B3, TGM1, ALAS1, PHYHIP, CLEC1A, MYOM2, IGFL2, EXOC3L4, CEACAM5, RHOF, ZFAND2A, PROSER2, SGCA, NECAB2, CHRD, ADIRF, LCN6, PILRA, SLC67A1, MAPK15, PGAM5, IPO13, MYRF, KLHDC4, NGEF, KLK10, DISP2, GATB, USH1C, AMZ1, AHNAK2, RASA4B, AQP1, NPTX1, SHANK3, AKR7A3, KLK11, COX6B2, PLEKHG5, KRT17, TPO, PPIF, KLK1, MCOLN1, CFD, SLC6A3, MYO7A, EFNA5, FCHO1, PIM3, KRT16, CERS1, FGF3, FARP2, SYNGR2, C6orf15, ZBTB7A, CASKIN2, ZNF598, PTRH1, SCNN1B, PRELP, TNNT3, CEP131, AFMID, LY6D, DOK7, S100A1, TBC1D14, SHISA7, DIP2C, TNFRSF25, S100A2, SOX8, BAIAP3, IFITM10, CTSD, PTP4A3, CD52, ELFN1, CST6, PSTPIP1, QSOX2, TMEM255B, CEACAM6, TMEM11, PLEC, KRT6A, B3GNT8, INCA1, HBZ, TRPV1, TRPV3, KCP, DES, SHISAL1, HPCAL4, MUC2, GLB1L2, ATP2A3, PRTN3, AP3D1, AIRE, MYEOV, ADAP1, CHST1, DNPEP, HAX1, TYK2, RDH13, ABCF2, ZNF385A, SDSL, CDHR5, TRIM17, CTXN1, PRR35, TEDC1, STMN3, SCNN1D, ASB2, USP35, ADSS1, COL8A2, SBSN, ITGB4, MRPL38, SPATC1L, MCAT, RPL26L1, SLC25A22, RTN4R, MAL, S100P, ELF4, WNT11, SPNS2, CEACAM7, ATP6V0C, MAP3K11, FERMT3, SNAPC2, VSIG10L, EFNA1, LMNTD2, EEF1A2, ITGB7, GPR17, CERS5, ADAM8, RNF212, KISS1R, APOA1, MAB21L4, LTF, RUMY1, EVPLL, WFIKKN1, TMPRSS9, DGKQ, NDUFAF8, TPRG1L, NACC2, PMPCA, TGFBR3L, ZBTB7C, DNASE1L2, CACNA1I, VWA1, ARAP1, SIGLEC9, JUP, TMEM151A, TRIM29, ENDOG, CLIC3, SMIM5, FBXO31, FRMD1, CRYBA2, P2RX5, KCNJ12, LILRB3, ITGAX, PSMG3, ZBTB42, APC2, NMB, CAPN5, ADGRB1, DPEP1, GAST, KCNK7, LYPD2, LETM1, FSTL3, SLC27A4, MRPL21, TMEM147, DVL1, KRT13, CYC1, LYNX1, PLBD2, RAB40B, SLCO4A1, FBXL16, MAP2K3, BIN1, LGALS7B, ASCL2, TOLLIP, METTL26, RAD23A, TRMT1, FAM25A, KDM2A, MISP, PKD1, MEGF6, CABLES2, GRIN1, CDSN, PKP1, SH3RF2, PPP1R16A, TMC8, LMTK1, CPLX1, GAK, CALY, FAM178B, SPDEF, BRF1, TPPP, SIRT3, SLC17A7, CPAMD8, S100A14, GPER1, CASP9, LCN2, IGF2, HBA2, PARVG, WNT9A, KCNAB2, TNNC1, TMC6, CAMSAP3, PAX8, HES2, KRT14, AFAP1, FARSA, NANOS1, REEP4, VARS1, EHBP1L1, KRT80, DGAT1, ARC, PLCB3, RIPOR1, SLPI, COL9A3, MUC5AC, TRMT61A, RNF223, CYP2W1, CLDN5, PUSL1, CKB, CHRNA4, MCRIP1
Column: media-4.xlsx-K1_genes-gene

Genes (49): APAF1, SBSPON, NAP1L5, VTA1, RAET1L, SLC35A3, CDH6, HACD2, SLC9B2, TMC6, CMC2, LIN7C, ELOVL4, CCDC18, ESRRG, SEC23IP, TMED5, ALG8, DNAJC3, TMX4, TM9SF3, SLC25A28, KCNQ5, PLCL2, SREK1IP1, FGL2, APC, HPS5, SERPINB7, RPE, MARCHF3, ADGRG6, ZNF148, COX11, LRTM1, PPP1R12B, TFB1M, JAKMIP2, CEP192, SPRING1, SYBU, GTF2H1, CCDC88A, FYN, VDAC3, MTR, HUS1B, OCIAD2, RFX3
Column: media-4.xlsx-COC-E1_genes-gene

Genes (361): MBNL3, ULBP2, CAPRIN2, WASF1, SLC17A5, ETNK1, MTMR1, CRISPLD1, RTN4IP1, MAN1A2, JAKMIP2, PPIP5K2, PKHD1L1, FLRT2, MAPRE2, DROSHA, HCRTR2, NSMCE3, MAP2, PCDH10, LDLRAD3, DGKE, TMED5, OTUD6B, PARD3B, CCNE2, MMP16, SLC25A15, ST7, ATP10D, GPBAR1, SMIM10L1, RAPH1, PPP2CB, AIMP1, BRINP2, PLAGL1, LRRC7, MET, RAPGEF4, CMC2, DOK6, TBC1D32, BTC, UBP1, SYNE1, NOL11, TAL2, SLC12A2, GUCY1B1, EPS15, RALGAPA2, ISOC1, GTF2H1, PDE3B, ZNF148, HUS1B, ACSM1, MTR, SAP30, EPHA7, FAM111B, PIK3R3, TRMT6, TIPRL, ZSWIM6, PLA2G7, CDH2, PLCL2, FAM3C, CCDC181, GPHN, IAPP, MSR1, MEIS2, HACE1, APAF1, MYB, PPFIA2, GOPC, CARD6, ST8SIA4, CGRRF1, PIR, DAZL, ABCC9, SH3RF1, RALGAPA1, BMX, L3MBTL3, BIRC6, CNST, ATF6, NEK10, LLPH, PGAP4, BZW2, DUSP12, ARHGAP18, LYPLAL1, PLEKHA6, SESN1, AP3M1, CHD1, C9orf85, CCDC88A, PLCB1, LANCL3, RPAP3, PCLO, SYCP2, NCDN, ZNF804A, PPP1R12B, RAET1L, KCTD12, CDH6, VXN, CCNO, MIPOL1, WDFY4, CFAP57, THSD7A, FMNL2, ABHD6, LRRC58, WRNIP1, GTF2A2, THRB, DLD, SOSTDC1, UTP23, IMPDH1, SGMS2, ADIPOR2, NEGR1, PIMREG, AMFR, CNKSR2, LTV1, COX6C, HPS5, CEP112, RBBP7, TMEM171, MARCHF1, EI24, MEF2C, CHPT1, AAR2, LIN7A, SCUBE2, PRPF4, UBE3C, CERS6, COX11, PPHLN1, COBLL1, FERMT1, PPP4R1, RAB3GAP2, EAF2, SLITRK5, GPAM, IL20RA, RDH14, YBX1, SLC16A7, ANO3, STAT4, RBBP8, PRKAA2, STRN, TRPC6, AGMO, PRKAR2B, FAM13C, RBMS1, ELOVL4, HACD2, PTPRC, ANKMY2, NR0B1, UTP20, CEP78, PEX7, PLA2G4A, EDRF1, ZDHHC21, CA5B, TBCK, PHF20L1, CEP192, ATP9B, PKP4, EXOC6, ZFHX4, TMED8, LANCL1, PNMA1, TADA2A, YTHDC2, MAST2, URI1, INKA2, PRH1, APBA1, WNT16, LEPR, CNIH1, PRICKLE1, UGT2B11, MTUS2, DHRS4, LIN7C, NOL8, RWDD1, ADGRG6, TMEFF2, ASXL3, ST3GAL6, C1orf115, FYN, FAM217B, MUC19, PWP1, UBLCP1, TM2D1, SULT1E1, CD55, CMTM6, MARCHF3, KIRREL3, YBX3, FOXP2, CSPP1, SLC35A3, SEC23IP, ABCE1, PID1, TMX4, MT3, GJB3, UBXN2A, CSTF2T, IPO4, RAB11FIP2, TMX1, SOS1, SH3RF2, HSPA4L, NOAZFP, USP14, MFF, TBPL1, KLF4, TM9SF3, EXPH5, HNRNPDL, GBE1, NEK7, HYCC1, ULBP1, EIF3J, FLVCR2, LMO7, C1orf53, ABCD3, LRRC69, CDC73, PATJ, AADAC, FAM219A, AZGP1, METTL1, IL31RA, SLC25A28, SERPINB1, HS3ST5, NRCAM, POT1, KCNA2, COL11A1, VDAC3, C1GALT1C1L, SYT14, CD302, UCHL5, MAP4K3, SPRING1, IRS2, ME2, PHF14, IRAG2, MANSC1, APC, MGAT4C, ZUP1, UQCC5, ADPRHL1, KCNJ2, RUMY1, AASDHPPT, LHX9, AHSA1, TEN1, MCUB, CUL1, REPS2, MBD1, DGKH, KBTBD6, SPCS3, COL25A1, SLC26A7, ACSL1, AIDA, MAGI3, SNX4, ARAP2, TFB1M, OGFRL1, ESRRG, NOVA1, TRIM9, IBSP, PSMD14, MTX2, CD36, PAK5, SLC7A11, CHSY3, VTA1, ADHFE1, SYNM, ZNF385B, CEP126, UGT2B28, CCNYL1, BCHE, FOXA1, MID1IP1, CLASP2, DCK, BET1, UTP3, CP, ETNPPL, PRR4, PNPLA1, RCN2, GEN1, SLC9B2, ARHGEF6, C8orf88, MICU1, UGT8, BYSL, PRB1, CMTM7, KCNQ5
Column: media-4.xlsx-COC-E2_genes-gene

Genes (881): NANOS1, KCNJ2, GPBAR1, TM2D1, MID1IP1, PCDH9, CAPRIN2, KRI1, PALMD, PRKAR2B, GSTM4, SNX25, P2RY1, SYNE1, SYT14, OXLD1, UNC5C, PIM3, POMP, CACNA2D1, ZNRF1, ST7, ABHD6, GSN, RPS12, GSTP1, DNAJC3, COBLL1, HIKESHI, MRPL20, AASDHPPT, TMC6, RCL1, HUS1B, TRAF3IP2, MRPL1, FMNL2, LHX9, PIK3R3, DCPH1, TMEM220, UBE2G2, DDX49, CD302, FGFRL1, C1orf115, CTH, KCNJ8, NUDT11, RMC1, SLC3A1, YRDC, PEX2, ADAM17, LRP6, ZNF189, FOXA1, MTHFS, PLEKHH3, TSN, MEF2C, CXCR1, ISOC1, CCDC86, PRB2, TMX1, SEMA3E, RNF103, ELFN1, PPP6C, EPS15, RRAGD, AHSA1, TCN2, TBC1D32, SRPK1, IL19, AIDA, SGMS2, MRPS33, PELI1, EIF2A, FTL, SCO1, HDDC2, GVQW3, CALM1, URI1, HPSE, VPS37B, CD36, MICU1, CEP78, SPRING1, ARHGEF6, SH3RF1, ODC1, RASSF3, ABCG5, MLLT3, RAET1E, PLCB4, WDR77, EIF3B, ATP5MK, RALA, COL19A1, CALB1, MRPS18C, HPGD, DIAPH1, RFK, COL25A1, SLC26A7, ANKRD37, RALGAPA2, PLBD2, KCNK1, RNF217, MRPS25, FBXW7, PITPNA, FAM217B, EPM2A, SMIM10L1, ELOA, MKNK2, PDE4D, ANKEF1, SFXN4, PCBP3, CTNNA3, SLC9B2, AADAT, NEDD4, THEMIS, ANO3, MRPL13, NUP93, GTF2A2, NAP1L5, EPHA7, MTAP, NMNAT2, AKAP12, ELOVL4, FEZ2, MOCS2, ZNF107, ATG13, DTNA, PPP3CB, TMC1, TMEM70, PSMG3, CPNE3, ACBD3, DGKH, PSENEN, RDH10, PRPF4, MYL6B, PYCR2, SMTN, ELMOD1, GXYLT1, SMPD2, SLC8B1, PAQR3, TMX4, SLITRK1, KLF4, CMKLR2, EIF3C, GATA2, C15orf40, RPL6, FADS1, FYN, TBCK, MYB, GPN2, ZMAT3, HACE1, TMEFF2, DUSP22, DHRS7B, ELOC, NSG1, PSTPIP2, UBL4A, RHOU, MLF1, HCCS, CCDC110, PRNP, RADX, PARD3B, WNT16, IDI2, POU5F1, MEIS2, MTMR10, SYBU, CTPS1, PLCB1, SLC22A2, ANO7, COMMD8, NIPA1, TIAM2, MIPOL1, IGSF8, BCLAF3, PKP4, DALRD3, RUVBL1, ASAH1, SMARCAL1, CSKMT, TRIM11, SAP30L, GSR, TIA1, EPHX1, RGS2, HACD2, SLC16A7, ZNF148, BTRC, BET1, PORCN, ENTPD6, MT3, BCHE, ACAT1, ANXA4, MTIF3, LCOR, ING3, MUC19, TRPC6, UNC45A, SCUBE2, BMX, ABRAXAS1, NEK7, WDR20, TMEM117, TTC1, SAMD5, ENPP1, ZFP1, CA5B, NDUFV1, PHACTR2, ANKRD33B, NXT2, CFAP97, HTR7, FARSA, SESN1, CHI3L2, PRELID3B, PDC, PLEKHA6, HCRTR2, IMPA1, HNRNPA1L2, ATP5PF, PAFAH1B3, MSANTD2, PSME3, FAM219A, NLK, NLRC5, RASSF2, FER, RMDN3, BZW2, PLCL2, MTFMT, RMND5A, GSTA4, APMAP, EXOC6, ETNK1, ANKMY1, PLEKHG1, ATP5MC3, YDJC, APBA2, CCDC112, BIRC6, AIMP1, SLC25A13, YTHDC2, SLC25A4, AHSG, WDR11, ANK2, PHF20L1, ABCD3, SLC16A9, LMO7, CPEB2, MRPL50, MBD1, DAZL, MAP2, SLC10A4, DDX10, LDLRAD4, RNF8, ZNF608, SAP30, SMAD1, LDLRAD3, PON2, RAB8B, TMEM171, TEN1, CEP170B, TPD52L1, BCL10, HNF4A, NSMCE3, SLCO3A1, RRP1, TSPAN15, ARGFX, STRADB, POT1, EI24, HMCN2, PDZRN3, PEX7, TMEM108, KLF3, RCN2, CD163, UPP1, TRIM17, NOL11, STXBP1, TMEM184A, BIK, DSTN, FEM1C, CCDC8, TCN1, ITPR2, SLC12A2, PRB4, GUCY1A1, NRCAM, PDCD11, CDH2, NBEA, CYREN, MEOX2, IDH3A, SUPT3H, MRM3, QTRT2, MMP17, NOVA1, FOXP2, SOS1, WFDC11, ERH, SIPA1, NREP, GOPC, PNPLA1, GYPC, ATP11C, ARHGAP27, CHD1, USP12, SLC6A3, SERPINB9, CDH6, SLC51B, ARHGAP18, GHITM, EGLN1, UQCRC1, C8orf88, PPT2, ZCRB1, CCDC51, GLUL, MRPL21, KCTD12, PTPRC, SH3BP5, CNTN6, TOMM5, CSTF2T, VLDLR, RAB11FIP2, EEF1B2, NEK10, C1orf52, PDRG1, STK32B, TRAF5, SERF1A, TPO, LUZP2, SYNGR2, FBXL4, NOAZFP, SOSTDC1, KCNK2, RBMS1, C1orf53, CDK8, PCLO, DESI1, DOK6, SNRK, RIOK1, AGR2, PLSCR1, JAKMIP2, RPTOR, UNK, ADAM23, CATSPER1, BCL11A, NFATC2, HOXA1, BTC, SPTLC2, REPS2, CD83, MDP1, ANGPT1, LRRC8B, DPT, TXNL4A, PPP2CB, VPS4A, FA2H, ENOSF1, COL24A1, MAP6D1, DROSHA, SH3RF2, LTF, WDFY4, PLA2G4A, PYGL, PRB1, LGALSL, BCLAF1, GEN1, NKAIN2, PLA2G7, HHLA2, SPTB, SCD, LEPR, RNF145, UCP1, DST, CISD2, LRRC7, LYAR, MANBA, TMEM64, TMED5, STARD10, NDUFAF4, ATP9B, TENT4B, MARCHF1, GYS1, KCNA2, PELI2, PRND, MTX2, TSHZ1, DTWD1, APOL4, APBA1, RAPGEF4, FTO, ALG8, HMGN4, PSMC1, FERMT1, LCLAT1, PPFIA2, PRMT3, TFRC, SUOX, FZD4, EZH1, CD24, INTS10, MARCHF5, SLC17A8, VPS25, LANCL3, VPS54, FAM20A, PIGP, GNPNAT1, AHCY, ADGRG6, PYGB, U2AF1L4, BTD, CFAP53, KLHL36, HS3ST5, SELENON, LRRC69, GSDMC, FOLR1, ETNPPL, CD177, DGKE, MAP3K7, SLC35G1, CMKLR1, NCF2, FAS, APLNR, RWDD1, COL11A1, B3GALNT1, GCNT3, SMIM10L2A, PLAGL1, ITGA6, OTUD6B, MTMR1, TTLL1, ACSL1, RRP12, SCARA5, PHF7, STAT4, TNFRSF10C, GOLGA8B, ZSWIM5, TBPL1, ZDBF2, TMC8, FIGN, KLF15, HYCC1, CD52, GNL3, MAST2, TMEM258, FUT8, LLPH, MTR, SYTL1, CCZ1, SPCS3, KIRREL3, UBL3, EXOSC6, RIMS2, MSR1, PPIP5K2, CHPT1, KCNE5, CST2, CCNO, GUCY1B1, CAVIN2, SLC25A28, MFF, VDAC3, TADA2A, SLC35A3, GPAM, ZFP64, CD58, STX18, CD55, PNMA2, ANKRD65, NEIL3, KCNMB2, LTV1, GTF2H3, CEP112, EAF1, MISO1, UQCC5, SP9, DR1, MBNL3, VARS1, USP38, HPS5, GOLGA8A, ADGRD1, ATP2C1, CMTM6, VXN, EFNA5, NDUFB1, AMD1, PODXL2, CERS6, CFAP68, ABCC9, PLAC8, C2orf92, PAPSS2, RUMY1, SLC27A2, KMT5A, CLASP2, SLC35F3, KCTD5, THRB, CHST2, PDIA2, YBX3, NMI, THSD7A, IRAG2, PIK3AP1, KBTBD6, MSTO1, UBE3C, ANKMY2, CFAP57, GAPVD1, PEX5L, DPH6, COX6C, GPRASP2, NPTXR, PPP1R12B, OCIAD1, LYRM9, TMEM106B, DDX56, BNIP2, EFTUD2, ANXA1, PIGN, SEC11C, JPH1, SERPINB1, TRAPPC8, DRC10, AZGP1, ST6GAL1, STX11, EBNA1BP2, CLPTM1L, SLC44A3, PIR, UTP3, SBSPON, MAX, C9orf85, CEACAM19, HS3ST1, CAPN8, NDFIP2, KLHL8, NR1H4, GTPBP4, DYNC1I1, PRH1, ZFHX4, IFITM3, NMD3, NR1D2, CMTM7, IFRD1, COA4, MGAT4C, TMEM178A, DCLK3, CDC45, POP1, TH, GTF3A, GALK1, PID1, GFOD1, LPCAT4, ZNF536, MAP4K3, ZNF326, TFB1M, MRPL22, HOMER2, GLRX3, GCG, RRP8, PCMTD1, PPHLN1, RNF14, LIN7C, ASXL3, KLHDC2, PHF14, MSLN, LIN54, PRMT5, CCDC134, LBR, COPS8, A4GALT, PCMTD2, CNIH1, SLC38A1, TRIM9, TACR1, UBE2V2, SSTR1, IFNAR2, RITA1, UGT8, ADIPOR2, PRICKLE1, LRRTM3, LIN7A, EXPH5, OLFML3, RAD23A, CLN6, SLC22A3, IMPDH1, SNX4, PAK5, HCK, PRPF19, JAZF1, NTN4, AGMO, MTHFD2L, MRPL33, BRINP2, ESAM, RAP2B, CNOT2, ESRRG, KITLG, ZNF3, MET, MAP4, CNST, FXYD5, HSBP1L1, USP14, KCNK12, TOX, RAPH1, DYNC1LI2, STRN, FARP1, LEPROTL1, PSMD6, CA13, EWSR1, ATP10D, MLX, ABCB10, ZNF664, FAM120AOS, TMED8, FLRT2, LRRC4, KRR1, SRD5A3, TRPM1, DOCK9, DLD, APAF1, YAE1, GAB1, MTMR2, CYFIP1, MCUB, ST8SIA4, PIK3CD, OGFRL1, CYP2U1, ACKR3, PLPP5, PKHD1L1, ABI3, PTHLH, STK39, CEP126, RBBP7, LAMC2, SNRPG, CFAP20, ARMC6, DDHD1, PRSS12, POM121, LYPLAL1, CNBP, TLNRD1, C1GALT1C1L, TAMM41, NOP10, RAD51C, PTPRK, RMND1, INKA2, CHST3, FAM111B, NPPC, PRR15, PRPF38A, ATP1B1, MYO5B, CSPP1, CRYBA2, VPS8, GPAT3, FBN2, ZNF75D, ALKBH6, KCNQ5, FNDC3A, CALCRL, FAM13C, THAP12, LPCAT3, PABPC4L, SYTL4, LEKR1, FAM3C, ALDH1A2, STAT3, CRISPLD1, UBLCP1, UBR3, DHX35, IAPP, ENPP3, LDHB, IRS2, AMFR, DACH1, GTF2H1, CCDC181, GDPD2, SNCA, NADK, DTD2, PITPNM3, TIMM8A, GABARAPL2, WRNIP1, SLC7A11, NCDN, PGAP4, TMEM123, UTRN, ATG4D, MAPRE2, TRPV1, SHC3, SYCP2, CES1, ANO4, TNFRSF10A, NGLY1, RNF7, ZNF385D
Column: media-4.xlsx-COC-E3_genes-gene

Paper: PMC10592962 (part 1 of 4)
